Paper: PMC5221677
Gene lists read by software from the paper's tables and supplementary files (Rummagene). Names were converted to human gene symbols, whatever the organism studied; row order is not kept.

Column: fpls-07-02008.nxml--Code_in_PCA
Caption: Table **1**  Plant species chosen for the Priority Effect Experiment with the respective PFG assigned for each speciesF1F2F3F4F5F6F7G1G2G3G4G5G6G7L1L2L3L4L5L6L7
Genes (12): F3, F5, GPANK1, PRB3, CYRIB, CLIC1, C6orf47, MSH5, ATP5PF, F7, F2, BAG6
